Paper: PMC4199654
Gene lists read by software from the paper's tables and supplementary files (Rummagene). Names were converted to human gene symbols, whatever the organism studied; row order is not kept.

Column: tacg-7-195.nxml--Gene
Caption: To date, around 1,400 mutations have been identified as being responsible for HCM pathology (**Table 1**)  Hypertrophic cardiomyopathy-associated genes, proteins, and number of mutations described for each gene (protein location or function is also described)ACTA1ACTC1ACTN2ANKRD1BRAFCOA5CALM3CALR3CASQ2CAV3COX15CSRP3DESFHL1FHOD3FXNGLAJPH2KLF10MAP2K1MAP2K2MRPL3MTO1MYBPC3MYH6MYH7MYL2MYL3MYLK2MYO6MYOM1MYOZ2MYPNNDUFAF1NDUFV2NEXNOBSCNPDLIM3PRKAG2PLNRAF1SLC25A3SLC25A4SOS1SRITCAPTNNC1TNNI3TNNT2TPM1TRIM63TTNVCL
Genes (53): ACTA1, ACTC1, ACTN2, ANKRD1, BRAF, CALM3, CALR3, CASQ2, CAV3, COA5, COX15, CSRP3, DES, FHL1, FHOD3, FXN, GLA, JPH2, KLF10, MAP2K1, MAP2K2, MRPL3, MTO1, MYBPC3, MYH6, MYH7, MYL2, MYL3, MYLK2, MYO6, MYOM1, MYOZ2, MYPN, NDUFAF1, NDUFV2, NEXN, OBSCN, PDLIM3, PLN, PRKAG2, RAF1, SLC25A3, SLC25A4, SOS1, SRI, TCAP, TNNC1, TNNI3, TNNT2, TPM1, TRIM63, TTN, VCL
